Paper: PMC9034446
Source: Rummagene, which extracts columns of genes from supplementary tables. Genes are given as human symbols even where the study used another organism, and not in the table's order.

Column: 12920_2022_1243_MOESM3_ESM.xlsx-Sheet1-Subcategory
Caption: are significantly enriched in 885 genes (FDR adjusted p value < 0.01; Additional file **3**)  Additional file 3. 885 genes significantly enriched by targeting VTMs
Genes (881): ABCE1 ABCG2 ABHD18 ABHD2 ABI2 ABLIM1 ACBD5 ACER3 ACOT9 ACOX1 ACSL3 ACVR2A ADAM17 ADAMTS5 ADARB2 ADAT2 AFF4 AGMAT AGPAT5 AKIRIN1 AKT3 ALG1 AMER1 AMPD3 ANAPC16 ANKRD11 ANKRD50 ANKS4B APEX2 APH1A APOH APOL6 ARF1 ARHGAP12 ARHGAP42 ARID1A ARID4B ARK2N ARL10 ARL5B ARLN ARPP19 ARSJ ASH1L ATAD2 ATF7IP ATM ATP2A2 ATP6V0E1 ATP6V1B2 ATP6V1C1 ATP9A AVL9 BAG4 BAHD1 BCAS4 BCAT1 BCL2L2 BHMT2 BKGD BLCAP BLOC1S2 BMAL1 BMP8B BRI3BP BRWD3 BSCL2 BTBD3 BTG1 BTG3 C14orf119 C15orf40 C18orf32 C1orf50 C9orf40 CABLES1 CALM1 CAMLG CAPRIN2 CAPZA1 CAPZA2 CBFB CBX3 CCBE1 CCDC125 CCDC198 CCDC30 CCDC71L CCDC88C CCL5 CCNA2 CCND1 CCND2 CCNL2 CCSAP CD1D CD226 CD28 CD2AP CD55 CD59 CDC27 CDC37L1 CDC50A CDIPT CDKL2 CECR2 CELSR3 CENPQ CEP104 CEP350 CEP43 CEP55 CEP72 CERCAM CFAP68 CFL2 CHCHD5 CHEK2 CHIC1 CHMP3 CKS2 CLCC1 CLCN3 CLIP4 CLNK CMPK1 CMTM6 CNIH1 CNKSR3 CNOT6 COL4A3 COQ7 COX10 COX19 COX6C CPEB4 CPOX CPT1A CRAMP1 CREB1 CREBRF CRK CSDE1 CSNK1A1 CTDSPL2 CTNNB1 CUL3 CXorf38 CYB5A DAD1 DAZAP1 DAZAP2 DCAF7 DCBLD2 DCPH1 DCTN4 DCTN5 DCTN6 DCUN1D3 DDI2 DDR2 DDX21 DDX3X DDX52 DEGS1 DENND4C DEPDC1 DEPDC1B DICER1 DIP2A DIS3L DLC1 DLGAP5 DNAAF10 DNAJB13 DNAJB14 DNAJB4 DNAJC10 DPP8 DPP9 DPYSL2 DRAXIN DUSP2 DYNC1LI2 E2F7 E2F8 EDEM1 EED EEIG2 EFCAB11 EFCAB14 EGFR EIF1AX EIF2B2 EIF2S1 EIF2S2 EIF4A2 ELAPOR1 ELAVL2 ELK3 ELK4 ELMOD2 ELOC ELOVL5 EMC1 EMCN EML4 EMP2 EMSY ENAH ENPP4 ENTPD1 ENTPD4 EOGT EP300 ERGIC2 ERI1 ESR1 ESR2 ETNK1 ETS1 EXD2 EXOC2 F2RL1 F2RL3 FAABTP FAAP24 FAM114A1 FAM177A1 FAM89A FAM9C FANCC FANCF FASN FAXC FBLN2 FBXL13 FBXL2 FBXL5 FBXL7 FDX1 FEM1B FEM1C FGF7 FHDC1 FHIP2A FKBP14 FKBP1A FMC1-LUC7L2 FNBP1L FNDC3B FOXJ2 FOXJ3 FOXK2 FOXN2 FOXP1 FOXRED2 FREM2 FRMD5 FRS2 FUNDC2 FXR1 FXYD5 FYRD1 FZD5 FZD6 FZD9 G2E3 G3BP2 GABRB3 GALNT3 GATA6 GATAD1 GATM GCNT3 GDF11 GEMIN8 GIGYF1 GIN1 GINS4 GLCE GLO1 GLRX2 GNA13 GNB5 GNPTAB GOLGA1 GOLGA2 GPBP1L1 GPC5 GPR137B GPR155 GPR157 GPRIN3 GRB10 GRB2 GRK2 GRK7 GSK3B GSKIP GTF2B GTF2H2C GTF2H3 GTF2IRD2 GTF2IRD2B GXYLT1 H1-0 H2BC11 HABP4 HADHB HAPSTR1 HAS2 HAS3 HAUS8 HBP1 HCFC1 HEATR5A HEPHL1 HHIP HIP1 HIPK3 HIVEP2 HMBOX1 HMGB1 HMGN2 HMGXB4 HNRNPF HNRNPR HNRNPU HNRNPUL1 HOOK3 HOXA9 HOXB3 HSBP1 HSPA13 HSPA14 HSPA1B HSPA5 HYCC2 HYPK ICA1L ICMT ID4 IER2 IER3IP1 IFFO1 IFNAR2 IGF1R IGF2BP3 IL1A IMP3 INCENP INO80D INTU IPO9 IRAK4 IRF2 IRF2BP2 ISCA2 ISY1 ITGA2 KBTBD2 KBTBD6 KCNA7 KCNB1 KCND3 KCNJ15 KCNJ8 KCNK10 KDM5A KIAA0513 KIF13A KIF1B KIF5B KLF10 KLF3 KLHDC10 KLHL15 KLHL21 KLHL27 KLHL42 KLHL8 KPNA2 KPNA6 KRAS KREMEN1 LAMTOR1 LAPTM4A LAPTM4B LBR LCLAT1 LCOR LDHD LDLR LEFTY1 LGSN LIAS LIFR LIMA1 LIN28B LIN52 LIN7C LLGL2 LMAN1 LONRF1 LPAR2 LPCAT1 LRCH3 LRIF1 LRPAP1 LRRC58 LRRC8D LRRD1 LSM14A LSM3 LUC7L2 LY6G5B M6PR MACIR MALT1 MAN1A2 MAN2B2 MAP1B MAP3K1 MAPK8 MAPKAPK5 MARCHF4 MARCKS MARK2 MASTL MATCAP2 MATR3 MBNL1 MBNL3 MC2R MCM7 MCM8 MCUR1 MECP2 MED17 MED18 MELK METTL8 MFAP2 MFAP3 MFF MFN1 MFSD2A MGARP MIB1 MICA MIGA2 MINK1 MIXL1 MKNK2 MKRN3 MKX MLLT6 MOB1B MOGAT1 MORC1 MOSMO MPZL1 MRGBP MRO MRPS10 MSH3 MSH6 MTDH MTF2 MTMR3 MTMR9 MTPAP MTRFR MYBL1 MYBPC1 MYLIP MYLK3 MYO10 MYO1D MYO1F MYO6 MYOZ3 N4BP2L2 NABP1 NBPF11 NCAPG NDUFAF3 NDUFB5 NEK7 NEK8 NFIB NHLRC2 NHLRC3 NHSL2 NIN NIP7 NLK NME6 NOL9 NPM3 NR1D2 NR2C2 NR2F2 NRAS NRBF2 NRIP1 NUDT21 NUDT3 NUFIP2 NUGGC NUP58 NUS1 NWD1 OCIAD1 OLAH OPHN1 OSTF1 OSTM1 OTUD1 OTUD4 OTULIN OXSR1 P2RY10 PAICS PAK2 PALM2AKAP2 PALS1 PARD3 PARP1 PARP11 PBRM1 PCDH10 PCLAF PCMTD2 PCNX2 PDCD10 PDCD4 PDE4C PDE4D PDHB PDIA6 PDPK1 PEBP1 PER1 PER2 PF4 PFKP PGM3 PHACTR2 PHAF1 PHF19 PHTF2 PIGA PIGO PIM1 PKIA PLA2G12A PLAG1 PLEKHF2 PLS1 PLXNA4 PMAIP1 PNRC1 POGK POGZ POLM POLR3A POLR3F POU2F1 PPIP5K2 PPP1R15B PPP2R1B PPP2R5E PPTC7 PRKACB PRKCB PRKCD PRNP PRPF4 PRR11 PRRC2C PRXL2A PSAT1 PSD3 PSMA2 PSPC1 PTBP3 PTEN PTGIS PTP4A1 PTPDC1 PTPN11 PTPRB PTPRG PURA QRFPR RAB11FIP1 RAB22A RAB23 RAB30 RAB3IP RAB42 RAB5IF RABGAP1 RABGAP1L RABIF RAC1 RAD23B RAN RANGAP1 RAP1B RAP2C RAPH1 RARB RASGEF1A RBBP6 RBM12B RBM41 RC3H1 RCAN2 RCOR1 RECK RESF1 REST RFK RGMB RGPD4 RHCG RHOA RHOB RHOC RIMS4 RLIM RMND1 RNASEH1 RNF11 RNF111 RNF115 RNF138 RNF2 RNF34 RNF38 RNF6 RPL14 RPL17-C18orf32 RPRD2 RPS16 RPS27A RRAGC RRAGD RSBN1L RSRC1 RTN2 SACS SAMD12 SAMD8 SAMTOR SANBR SAR1B SATB2 SBF1 SCIMP SEC23B SEC24A SEMA4D SERBP1 SERF1A SERF1B SERF2 SERINC1 SERP1 SF3B3 SFXN1 SGK1 SH3BP4 SH3BP5 SH3GLB1 SIK1 SIRT1 SIX4 SKI SKIL SLAIN2 SLC12A6 SLC16A1 SLC1A5 SLC22A23 SLC25A33 SLC25A43 SLC28A1 SLC30A1 SLC30A7 SLC31A1 SLC35F5 SLC35F6 SLC35G2 SLC38A1 SLC38A2 SLC6A4 SLC71A2 SLC7A11 SLCO3A1 SMAD1 SMAD4 SMU1 SNAI2 SNAP47 SNCB SNX2 SNX5 SOAT1 SOCS3 SOCS5 SON SOX4 SOX5 SP2 SP4 SPC25 SPCS1 SPIB SPOP SPPL3 SPRED1 SPTY2D1 SRCAP SRPRA SRSF7 SSU72 STAC2 STAU1 STOX2 STX16 STX4 SUB1 SUCO SUGP1 SUGT1 SUZ12 SYNJ2BP SYNPO2L SYPL1 SYT2 TAF13 TAOK1 TBC1D22B TCF24 TENT4B TEX55 TFAP4 TGFBR2 TGFBR3 THEM4 TIMM10 TIMM17A TIPE1 TJP1 TLR7 TM9SF3 TMCC3 TMEM100 TMEM127 TMEM134 TMEM18 TMEM38A TMEM64 TMLHE TMOD3 TMPPE TMTC1 TMTC3 TNFAIP3 TNFRSF10B TNFSF15 TNIP3 TNKS2 TNPO1 TNRC6A TNRC6B TOR1AIP2 TRAF3IP2 TRIM2 TRIM23 TRIM45 TRIM65 TRIOBP TRIP10 TRPS1 TRUB1 TSC22D2 TSPAN3 TSPAN6 TSR1 TTC9 TUBB2A TWF1 TXK TXNL1 U2SURP UBE2D3 UBE2V2 UBN2 UBOX5 UBXN2A UFM1 UGCG ULK1 UNC93A UNK USF3 USP13 USP15 VAMP3 VCAM1 VCF1 VDR VEZF1 VPS53 WASL WDR13 WDR53 WDR73 WEE1 WNK3 WNT5A WSB1 WWC1 XKR6 XRCC3 XRN2 XTBD1 YES1 YIPF4 YY2 ZBED1 ZBTB10 ZBTB18 ZBTB33 ZBTB34 ZBTB4 ZC3HAV1L ZDHHC18 ZFHX3 ZFP36L2 ZFYVE26 ZMAT3 ZNF100 ZNF12 ZNF148 ZNF174 ZNF264 ZNF280B ZNF317 ZNF347 ZNF367 ZNF426 ZNF429 ZNF446 ZNF454 ZNF514 ZNF532 ZNF554 ZNF608 ZNF620 ZNF652 ZNF664 ZNF678 ZNF682 ZNF7 ZNF785 ZNF786 ZNF805 ZNF829 ZNF860 ZNF93 ZNF99 ZNFX1 ZRANB1 ZXDA

Column: 12920_2022_1243_MOESM5_ESM.xlsx-Macrophage-Differentially_expressed_genes
Caption: paper, we identified the same number of cells as the original paper (n = 66,4**5**)  Additional file 5: VTM-gene pairs by cell type identified from single-cell RNA-seq based analyses
Genes (54): ACTG1 ADM AREG B3GNT5 BHLHE40 CCL2 CCL5 CD55 CEBPB CLU DDIT3 DNAJA4 DUSP2 EMP1 EREG EZR FOS GSTO1 HBEGF HES4 HIF1A HMOX1 HPSE HSP90AA1 HSPD1 HSPH1 IER2 IER5 IL32 INSIG1 JUNB KLF2 KLF6 LMNB1 MARCKS NAMPT P2RX7 PHLDA1 PHLDA2 PLAUR PTPRE RGS2 RHOB RIPOR2 SAT1 SGK1 SOCS3 SOD2 STAT1 STXBP2 THBS1 TNFAIP2 TPM4 ZFP36

Column: 12920_2022_1243_MOESM5_ESM.xlsx-T-Differentially_expressed_genes
Caption: paper, we identified the same number of cells as the original paper (n = 66,4**5**)  Additional file 5: VTM-gene pairs by cell type identified from single-cell RNA-seq based analyses
Genes (30): ACTG1 ATF3 CCL4 CCNA2 CDKN1A CLSPN CXCL10 CXCL11 H1-4 H2AZ1 HMGB2 HMGN2 HPGD HSP90AA1 MT1E PTTG1 RGS2 SDCBP SGK1 SOCS3 TK1 TMPO TOP2A TUBA1B TUBA1C TUBB TYMS UBE2C WARS1 YBX1

Column: 12920_2022_Article_1243.nxml--Target_gene
Caption: effect, we obtained 44 significantly upregulated or downregulated miRNAs between SARS-CoV-2 infected and control Calu-**3**  High confidence VTM-gene pairs supported by multiple lines of evidenceAPOL6EIF4A2PARP11PSMA2ZNFX1
Genes (6): APOL6 EIF4A2 PARP11 PSMA2 RABGAP1L ZNFX1

Column: 12920_2022_Article_1243.nxml--Gene_symbol
Genes (5): APOL6 EIF4A2 PARP11 PSMA2 ZNFX1

Column: 12920_2022_1243_MOESM2_ESM.xlsx-Sheet1-Differentially_expressed_genes
Caption: the 373 potential miRNAs that can target genes from candidate gene list and only **2**  Additional file 2. 218 candidate VTM-gene pairs
Genes (26): AGRN APOL6 CMTR1 CNP EIF4A2 GBP3 IRF9 JADE2 NUB1 OPTN PARP10 PARP11 PNPT1 PRMT7 PSMA2 PSMA6 PSMB8 RABGAP1L RBCK1 SLC25A28 TDRD7 TGM2 TMSB10 TRAFD1 TRIM14 ZNFX1
